Gene lists read by software from the paper's tables and supplementary files (Rummagene). Names were converted to human gene symbols, whatever the organism studied; row order is not kept.

Genes (25): CDC42EP5, FCAR, KIR2DL3, KIR2DS1, KIR3DL1, KIR3DL2, KIR3DL3, KIR3DS1, LAIR1, LAIR2, LENG8, LENG9, LILRA1, LILRA2, LILRA3, LILRA4, LILRA5, LILRA6, LILRB1, LILRB2, LILRB3, LILRB4, LILRB5, RPS9, TTYH1
Column: Table_3.xlsx-Blad1-Unnamed_2
Caption: KIR was extracted from NCBI genome data viewer, and, if available, ENSEMBL database. In **Table S3**  Click here for additional data file

Genes (7): LILRA1, LILRA2, LILRA3, LILRA6, LILRB1, LILRB2, LILRB3
Column: Table_3.xlsx-Blad1-Unnamed_9
Caption: KIR was extracted from NCBI genome data viewer, and, if available, ENSEMBL database. In **Table S3**  Click here for additional data file

Genes (24): CDC42EP5, FCAR, KIR2DL1, KIR2DL4, KIR3DL1, KIR3DL3, LAIR1, LAIR2, LENG8, LENG9, LILRA1, LILRA2, LILRA3, LILRA4, LILRA5, LILRA6, LILRB1, LILRB2, LILRB3, LILRB4, LILRB5, RPS9, TTYH1, YME1L1
Column: Table_3.xlsx-Blad1-Unnamed_11
Caption: KIR was extracted from NCBI genome data viewer, and, if available, ENSEMBL database. In **Table S3**  Click here for additional data file

Genes (24): CDC42EP5, FCAR, KIR2DL2, KIR2DL3, KIR3DL1, KIR3DL3, LAIR1, LAIR2, LENG8, LENG9, LILRA1, LILRA2, LILRA3, LILRA4, LILRA5, LILRA6, LILRB1, LILRB2, LILRB3, LILRB4, LILRB5, RPS9, TTYH1, YME1L1
Column: Table_3.xlsx-Blad1-Unnamed_15
Caption: KIR was extracted from NCBI genome data viewer, and, if available, ENSEMBL database. In **Table S3**  Click here for additional data file

Genes (11): LILRA1, LILRA2, LILRA3, LILRA4, LILRA5, LILRA6, LILRB1, LILRB2, LILRB3, LILRB4, LILRB5
Column: fimmu-12-716289.nxml--Receptor
Caption: 88. Each LILR receptor is expressed on a unique repertoire of cell populations ( **Table 1**)  Cell distribution and ligands of human LILR receptorsLILRA1LILRA2LILRA3LILRA4LILRA5LILRA6LILRB1LILRB2LILRB3LILRB4LILRB5

Paper: PMC8562567
